Paper: PMC6739335
Source: Rummagene, which extracts columns of genes from supplementary tables. Genes are given as human symbols even where the study used another organism, and not in the table's order.

Column: 41598_2019_49571_MOESM5_ESM.xlsx-Original_update_rules-Update_rules_for_the_original_MAPK_network
Caption: and persistent perturbations7–11, we employed the Boolean network model of mitogen-activated protein kinase (MAPK) network2**4**  Supplementary Data 4
Genes (29): MAX DUSP1 FOS ELK1 PDK1 FRS2 TCEAL1 ZHX2 ATF2 AKT1 BCL2 PPP2CA MYC ATM EGFR MDM2 JUN GAB1 PTEN MAPK8 GADD45A XYLT2 MAP3K4 GRB2 FGFR3 CREB1 SIK1 FOXO3 PRRT2

Column: 41598_2019_49571_MOESM5_ESM.xlsx-attractor_sampled_basin-Unnamed_5
Caption: and persistent perturbations7–11, we employed the Boolean network model of mitogen-activated protein kinase (MAPK) network2**4**  Supplementary Data 4
Genes (21): ELK1 CREB1 BCL2 ATF2 PTEN FOS DUSP1 ZHX2 MAP3K4 MAX PPP2CA AKT1 SIK1 JUN MDM2 FOXO3 GADD45A TCEAL1 MAPK8 MYC XYLT2

Column: 41598_2019_49571_MOESM3_ESM.xlsx-original_update_rules-Update_rules_for_the_original_CACC_network
Caption: to ON state14 (green diamonds in Fig. 3a). As a result, the states of **2**  Supplementary Data 2
Genes (40): NELFCD ROS1 DIABLO MBTPS1 CISH BCL2 TP53 ATM ZHX2 GSK3B MT-CO2 SPHK1 MDM2 BAX SMAD7 DCX PTEN JUN CCL2 IFNG SOD1 APC MAP3K1 TGFB1 CASP3 MAP3K5 FADD TNF CASP8 MAPK8 IL10 CASP9 AKT1 IL6 MAP2K7 IL4 STAT3 PTPA FAS FOS

Column: 41598_2019_49571_MOESM3_ESM.xlsx-update_rules_for_CACC49-Update_rules_for_CACC49_obtained_by_inserting_DC_APC_1_1_into_the_original_update_rules; 41598_2019_49571_MOESM3_ESM.xlsx-attractors_sampled_basin-Unnamed_5
Caption: to ON state14 (green diamonds in Fig. 3a). As a result, the states of **2**  Supplementary Data 2
Genes (27): DIABLO BCL2 MT-CO2 MAP3K1 MAP3K5 SMAD7 MAPK8 CASP8 STAT3 GSK3B CCL2 TP53 ROS1 TNF IL10 SOD1 FAS PTEN CISH CASP3 ATM IFNG FADD AKT1 JUN CASP9 MDM2
